Paper: PMC13675805
Gene lists read by software from the paper's tables and supplementary files (Rummagene). Names were converted to human gene symbols, whatever the organism studied; row order is not kept.

Column: mmc4.xlsx-Sheet1-Unnamed_4
Genes (34): PPARA, ACHE, SRC, HSP90AA1, MAOB, ACE, BCL2, MCL1, PPARG, SNCA, SERPINE1, CYP1A2, APP, CXCL8, KDR, RELA, HMGB1, PTGS2, BCHE, PARP1, ABCB1, MMP2, AR, CTNNB1, MAOA, TNF, EGFR, MMP9, ABCG2, MTOR, ESR1, CDK2, GSK3B, HIF1A

Column: mmc6.xlsx-Sheet1-Unnamed_1
Genes (7): PTGS2, ESR1, BCL2, PPARG, EGFR, HSP90AA1, TNF
